Paper: PMC4951330
Source: Rummagene, which extracts columns of genes from supplementary tables. Genes are given as human symbols even where the study used another organism, and not in the table's order.

Column: oncotarget-07-18798-s003.docx-0-MirTarBase
Caption: 867 miRNAs validated target genes, 430 genes from up- and 437 from down-regulated miRNAs (**Supplemental Table 3**)
Genes (65): EEA1, NF1, TJP1, SLC39A14, POLE2, IGF2BP3, MSC, COLGALT1, UHMK1, SNTG2, SET, TCP1, TCF20, ZNF100, IGSF3, BAG6, OGA, TBP, ZNF254, WASL, MIDEAS, ZNF652, SPIRE1, HIC2, TXNRD1, POLR3D, LPCAT4, CELF2, GALNT1, TNFAIP1, ZNF17, CPSF7, CDKN1A, TOB2, CLIP1, HNRNPC, BRI3, PDCD11, MCCC2, DYRK2, C1orf21, RPL12, TNRC6A, NDUFC2, TLR4, PCBP2, CMTR2, NDFIP2, TUBA1B, MYCN, RAP1A, RPRD2, MTFR1, GPBP1L1, CCL8, CLK1, HBEGF, LMO2, RAP2B, KANK1, LBR, LAMP1, ROCK1, IRF5, TLN2

Column: oncotarget-07-18798-s003.docx-0-MirTarBase_1
Caption: 867 miRNAs validated target genes, 430 genes from up- and 437 from down-regulated miRNAs (**Supplemental Table 3**)
Genes (64): YWHAQ, CHCHD10, KLF10, OXSR1, WDR37, SERBP1, DCLRE1B, EFHD1, ACVR2B, ASH1L, MTDH, BSDC1, KLF14, TYMS, MRPL37, RAC1, PINK1, PLSCR1, WDR43, LDHA, C21orf58, DHX15, MT-CO3, STARD7, ZNF148, MCUR1, TDRD7, VAMP2, PNISR, USP46, DCAF6, TLE5, L1CAM, HACD2, BPTF, QSOX1, TALDO1, RPL27A, ZNF473, ANKRD40, NCLN, CKS1B, WDR4, PPP2R1A, ZNF12, PHF3, GNAI2, MKI67, CDA, FNDC3B, HSPA4, USP53, KIT, IFIT5, YWHAZ, MYC, C1D, DPH3, VTA1, LUC7L3, PMPCA, DESI1, AGK, CLDN4

Column: oncotarget-07-18798-s003.docx-0-MirTarBase_2
Caption: 867 miRNAs validated target genes, 430 genes from up- and 437 from down-regulated miRNAs (**Supplemental Table 3**)
Genes (65): CACTIN, GNAI2, DHX15, TLE5, TTC17, KLF10, IFI27, ITGB2, SMG7, PRRC2A, DCLRE1B, STAT1, KRABD4, RAC1, NDST1, CAMKK2, MYC, MATR3, NFKB1, MCUR1, H2BC18, RGS13, HACD2, DPH3, EFHD1, ZNF473, SPATS2L, PA2G4, VTA1, COPG1, KLF14, PLSCR1, RPN2, RMND5A, L1CAM, FNDC3B, USP53, WDR37, SPCS3, MTDH, NFE2L1, ING3, WDR43, SLC2A11, C21orf58, EIF4EBP2, AQR, DCAF6, COL13A1, BPTF, IFIT5, ASH1L, PHF3, PHKA1, ACVR2B, UBA1, DAD1, CKS1B, RDX, TYMS, IRAK1, C1D, DGCR8, SMAD4, ZNF12

Column: oncotarget-07-18798-s003.docx-0-MirTarBase_3
Caption: 867 miRNAs validated target genes, 430 genes from up- and 437 from down-regulated miRNAs (**Supplemental Table 3**)
Genes (63): ETNK1, PRAMEF13, ZNF770, IL6ST, CDH2, SEC24B, MAP3K20, TFAM, PSD3, SOD1, B4GALNT3, H3C15, SLC35F5, MTMR14, ACTB, SMAD7, KHDRBS1, TACC1, RAD23B, EPDR1, CXCR4, POLD1, AHNAK, OCRL, CASC3, AMPD2, CD86, NDFIP1, PARP1, STAM, SUGP2, ATP9A, RNPS1, LMLN, CUX1, SOX5, VGLL4, PPP6C, NOLC1, DZIP1, UGGT1, ECH1, SEMA4B, KLF9, SLC22A23, SLPI, SNX17, KPNA1, HSPA1A, RORB, SLC4A7, MCF2L, YWHAE, GALNT7, ZNHIT3, GMEB2, ZNF485, SALL1, TENT2, IGF1R, VMA12, SP7, RNF19A

Column: oncotarget-07-18798-s003.docx-0-MirTarBase_4
Caption: 867 miRNAs validated target genes, 430 genes from up- and 437 from down-regulated miRNAs (**Supplemental Table 3**)
Genes (65): PPP6C, FDPS, DMXL2, SNX17, RCC1L, MCF2L, TMSB15A, NDFIP1, SLPI, SMAD7, ZFP62, MT-ND5, YWHAE, MTMR14, CASC3, IFITM3, PIGN, IL6ST, RABGAP1L, CD86, CDH2, SPN, VMA12, PGD, NFX1, MAP3K20, GALNT7, SOX5, RAD23B, DNAJC14, ERBB4, SLC35F5, ATP9A, NAA60, ZNF485, GMEB2, ZBTB9, ARC, SEC24B, SLC4A7, ITGBL1, BCL2A1, TRPV1, ALG13, ZNF256, NUDT8, MACF1, HNRNPDL, ZNHIT3, MR1, H3C15, ZNF646, TTLL12, CXCL8, LDLR, RNF19A, AHNAK, KHDRBS1, AP4B1, B4GALNT3, TFAM, SYT12, SP7, DAAM1, ACTB

Column: oncotarget-07-18798-s003.docx-0-MirTarBase_5
Caption: 867 miRNAs validated target genes, 430 genes from up- and 437 from down-regulated miRNAs (**Supplemental Table 3**)
Genes (61): KDM5C, FHIP2A, GTPBP8, ACACA, TRIM8, ZKSCAN1, CYB561A3, KPNA6, RBAK, TRAF1, SUZ12, NFE2L2, LPCAT1, ZNF236, GNG12, CBX5, PSMD2, PRDM4, ZCCHC10, ACAP2, CCDC88C, EIF3D, PPIA, BLTP2, BLCAP, DDIT4, RPS7, PTMA, DIAPH1, H2AZ2, ELK4, PCCB, DNMT3A, NCOA6, SPP1, CREBBP, GTF2E1, COX10, KIF20A, P4HA1, SETD1A, GLUL, C3orf38, AZIN1, NRSN2, ATRX, MLX, TRIM5, ENO1, PIGP, UROC1, EP300, ID2, CHAF1A, RFX7, COX14, RABEP2, TMEM131, ST3GAL2, ELF1, NPNT

Column: oncotarget-07-18798-s003.docx-0-Unnamed_6
Caption: 867 miRNAs validated target genes, 430 genes from up- and 437 from down-regulated miRNAs (**Supplemental Table 3**)
Genes (64): TIMP3, TESMIN, UHRF1, PDIK1L, GPM6B, RBAK, NCKAP5L, GTF2E1, NECAP2, YEATS2, ACACA, KIF20A, TRIM22, PIGS, CCNG1, EP300, SREBF1, ENO1, BGLAP, ST3GAL2, BMP2K, TRIM14, FYCO1, BMAL2, MPL, TPR, TRIM5, DNMT3A, STON2, H2AZ2, PRDM4, KIF22, SCD, STAT3, AZIN1, RCOR3, SNAP25, CTC1, FOXD4L6, COX16, NPNT, FMR1, RFX7, LPCAT1, ZKSCAN1, TRAF1, C3orf38, ID2, RNF26, CCDC88C, TMEM131, PSMD3, NCOA6, ELF1, FIP1L1, SPP1, ZCCHC10, ELK4, BLCAP, SRSF2, RHBDD2, KDM5C, NFE2L2, PCCB

Column: oncotarget-07-18798-s003.docx-0-Unnamed_7
Caption: 867 miRNAs validated target genes, 430 genes from up- and 437 from down-regulated miRNAs (**Supplemental Table 3**)
Genes (62): MGST3, RBBP4, GNA13, GPR107, GMPS, LY6K, SREBF1, AGO1, PSME4, FZD6, RRAGC, XPR1, MTCH2, NDUFS5, LMNB2, SLK, CUL4B, RANBP6, AARS2, EIF4H, PPIG, PTPN13, PFAS, LIN7C, ARHGAP19, TNFRSF1B, CCND2, TUSC2, CDH18, TSC1, SMCO4, SLC25A37, UBR4, CD80, GOLGA8B, BNIP2, NDE1, PTBP1, HLA-C, BLOC1S3, BRWD3, ZNF451, IDI1, GATB, OTUB1, CALR, SOCS2, CA5B, NLGN2, VEZF1, MYO9B, DDX39A, TXNIP, TAX1BP1, CYB5R3, PWWP2A, TIPARP, ZBTB38, SIRAL2, ZFP3, PPP1R15B, FOXM1

Column: oncotarget-07-18798-s003.docx-0-Unnamed_8
Caption: 867 miRNAs validated target genes, 430 genes from up- and 437 from down-regulated miRNAs (**Supplemental Table 3**)
Genes (65): CYB5R3, DDX39A, SLC16A9, GOLGA8B, ISG15, MOGS, TMEM107, IFI44L, BNIP2, IDI1, YWHAE, SPRING1, AGO1, POLR2F, ETF1, SMCO4, USE1, PTPN13, CALR, LY6K, CCND1, VARS1, TUSC2, IARS2, UHMK1, PPP1R1C, PLEKHA4, MT-ND3, MED13L, FOXM1, SUFU, GNA13, NCBP1, ARNT2, RBBP4, TIPARP, AGMAT, TSC1, SVIL, RANBP6, YWHAG, SREBF1, LMNA, CRK, NDE1, HSPA1A, PWWP2A, MGST3, GPR107, SDCBP2, CD80, KATNAL1, DCAF8, LIN7C, RAN, TXNIP, SOCS2, BRWD3, PA2G4, C1QBP, VEZF1, TAX1BP1, LMNB2, CDKN3, CUL4B

Column: oncotarget-07-18798-s003.docx-0-Unnamed_9
Caption: 867 miRNAs validated target genes, 430 genes from up- and 437 from down-regulated miRNAs (**Supplemental Table 3**)
Genes (62): MYO1B, HNRNPA1, SAMD8, KREMEN1, ZNF805, SLCO3A1, GNG5, ITGA9, SKA2, THADA, CPT2, VPS37B, AEBP2, RGMB, TRAF6, SLC4A7, NUP210, VPS13C, RPS6KB1, PSMA3, CDC42SE2, SYNCRIP, H2BC5, SGSM3, LUZP1, ZNF239, TRAFD1, NDUFA3, BLTP3A, NUCKS1, NOLC1, ZBTB43, PML, DENND11, CFAP263, DHX15, MACF1, TNRC6A, H3C10, DHPS, IGF2BP1, CDKAL1, G3BP1, TOB1, CCDC97, ZNF248, HMGB1, NME4, NUDT15, MBNL1, ETNK1, FLNA, TMPPE, VEGFA, TPP1, IFIT3, TMEM107, IRGQ, REEP3, ALG9, AMPD2, PATJ

Column: oncotarget-07-18798-s003.docx-0-Unnamed_10
Caption: 867 miRNAs validated target genes, 430 genes from up- and 437 from down-regulated miRNAs (**Supplemental Table 3**)
Genes (64): SCMH1, BTRC, SYDE2, SPCS2, PBLD, DENND11, PATJ, AMPD2, ITGA9, ETNK1, HNRNPA1, G3BP1, CCNA2, TMEM107, SPAG9, RAD54L, RPS27, TCAF1, REEP3, H3C10, NOCT, SCYL1, PRMT1, OLFML2A, RNGTT, WDFY3, DYRK2, CENPP, HSPA1A, MT-ND4, ZBTB43, VEGFA, FAS, MT-ND2, BRIP1, IFIT3, UBE2H, OSBPL1A, KREMEN1, RANBP2, SLC4A7, NMI, H2BC5, ZNF248, TRAFD1, BAZ1B, TMPPE, YWHAB, RPS6KB1, NCKIPSD, TNRC6A, IGF2BP1, PTOV1, WNT1, SYNCRIP, MBNL1, PEX11G, HSPA1B, ZNF284, RGMB, ZNF239, VPS37B, NUP210, SKA2

Column: oncotarget-07-18798-s003.docx-0-Unnamed_11
Caption: 867 miRNAs validated target genes, 430 genes from up- and 437 from down-regulated miRNAs (**Supplemental Table 3**)
Genes (62): PGM2L1, CCNI, TNRC6B, CHD1, DCBLD2, PELI1, TRIM36, WNK1, SUFU, MTUS1, CYP2B6, SAMD9L, DCAF6, ENTPD7, HSPA1B, SETD1B, STX3, BYSL, OTUD5, UBN2, DVL1, TRA2B, LIF, ZNF485, PALM2AKAP2, UBA52, PTPN13, TTC28, CCND2, RNMT, AGO1, MED6, EIF6, NT5DC3, NUP155, UTP15, COL6A1, SSB, TRIO, SLC12A4, FADD, TNFRSF1A, TRIP11, FOXRED2, PTPN14, SLC16A9, ZNF805, RBM14, DCTN4, ALDOB, MTMR14, UAP1, STAT5A, HIF1AN, PALS1, PPP2R2A, CHAMP1, GOLPH3, PAX3, GRB2, LFNG, TIMM50

Column: oncotarget-07-18798-s003.docx-0-Unnamed_12
Caption: 867 miRNAs validated target genes, 430 genes from up- and 437 from down-regulated miRNAs (**Supplemental Table 3**)
Genes (63): SMAP2, IFITM1, SAMD9L, LTB, STX3, TRIM36, CHAMP1, TNRC6B, CCND2, PRRC2A, SETD1B, ZFAND5, ARID1A, MED6, DCTN4, UBA52, MCM10, DYM, FAF1, ALDOB, TIPRL, C11orf91, PRR15, UBE2V2, CCNI, PTPN14, PTPN13, PGM2L1, LFNG, DTNB, UAP1, EIF3E, EPSTI1, ENTPD7, TUSC2, ZNF485, AKAP8L, TRIO, TRA2B, GDE1, EIF6, PPP1R10, CHD1, LIF, SPTBN1, SMC1A, AGO1, MCPH1, PPP2R2A, SUFU, GRB2, RPL10, CD40LG, SLCO4A1, CARM1, LRRC41, IRF7, JAZF1, SLC16A9, RBM8A, HACE1, GOLPH3, CABLES1

Column: oncotarget-07-18798-s003.docx-0-Unnamed_13
Caption: 867 miRNAs validated target genes, 430 genes from up- and 437 from down-regulated miRNAs (**Supplemental Table 3**)
Genes (60): SEC23IP, TBC1D14, CYP19A1, CSTF3, SEC31A, VKORC1L1, TRAPPC14, IQGAP1, KDM3A, ZBTB14, ERRFI1, MXD4, SP3, RPS6KA5, DNAJC10, SQLE, ASXL2, E2F5, CCR9, TSEN2, SLC16A6, TMEM70, PACS2, LANCL1, GTF3C1, RELCH, PPT1, DDI2, RBM4, BAG6, HSP90AA1, PLCXD1, KATNB1, LRPPRC, ARL6IP1, CTNNA1, FGF20, BRAF, EN2, RPSA, RPLP2, PES1, JMJD1C, DSP, ARCN1, PITHD1, STXBP3, RNF103, TLR2, CNNM3, ATP5MK, COL1A2, MT-CO1, TERF1, CCDC106, CHCHD4, TMEM59, OR7D2, PTPN12, SRCAP

Column: oncotarget-07-18798-s003.docx-0-Unnamed_14
Caption: 867 miRNAs validated target genes, 430 genes from up- and 437 from down-regulated miRNAs (**Supplemental Table 3**)
Genes (64): PYCR1, SART3, ATP5MK, RNF103, BRCA1, OASL, MT-ATP6, TMT1A, VKORC1L1, TIMELESS, ERRFI1, MT-CO1, PTPN12, KDM3A, KXD1, COL1A2, KIF13B, VWCE, BLMH, CYP19A1, TRRAP, IVD, BRAF, IQGAP1, CCR9, ARL6IP1, RELCH, IMPDH2, FGF20, SKIC2, EIF3J, TRAPPC14, MXD4, DNAJC10, CHTF18, IRS4, MSMO1, HSPA1B, LANCL1, CDCA3, SKA2, ASXL2, IFIT1, CLCN4, NFIX, ARCN1, ZBTB14, TBC1D14, TMEM70, CNNM3, CTNNA1, RUNX1T1, BAHCC1, MTA2, FAM219B, RPS6KA5, SLC38A2, VPS13D, CHCHD4, CTSA, SRCAP, USP37, WDR48, USP24

Column: oncotarget-07-18798-s003.docx-0-Unnamed_15
Caption: 867 miRNAs validated target genes, 430 genes from up- and 437 from down-regulated miRNAs (**Supplemental Table 3**)
Genes (59): AHSA1, PDPR, STAT3, SAE1, CHD9, BRCA2, MARCHF5, CHGB, TIGD1, MYH9, CALM1, STXBP1, HIPK2, CDC5L, TUBB4B, EDARADD, RSL1D1, RAI2, KLHL15, GTF2I, CPNE1, LMO4, AXL, ENSA, CHD7, IL6ST, NFATC2IP, BMI1, SLC25A2, JPT1, DHX57, HIC2, CAND1, NICN1, IGSF3, ACSL4, NT5DC2, CLTC, MKI67, EEF1B2, GIMAP4, RACGAP1, GCNT1, SCARB2, SIAE, IGF1R, MT-ND1, SUPT4H1, CMTM6, CHD2, CNEP1R1, MSC, SERF2, ARCN1, RAB5B, GARRE1, CSNK1A1, SOCS5, IRAK2

Column: oncotarget-07-18798-s003.docx-0-Unnamed_16
Caption: 867 miRNAs validated target genes, 430 genes from up- and 437 from down-regulated miRNAs (**Supplemental Table 3**)
Genes (61): MX2, BRCA2, STAT3, LRRC8A, CD83, RAB5B, LMO4, AGO2, RIOK1, HIC2, MIDEAS, ZNF281, IGF1R, CHD7, TUBB4B, IRS2, RSAD2, EIF4A1, TBC1D31, MSC, HMGA2, MS4A10, CMTM6, EDARADD, HS6ST2, EGFR, ELL3, AXL, SHANK1, GCNT1, SCARB2, WASF2, EEF1B2, PPARGC1A, SDF4, CSNK1A1, KCNJ3, MYH9, PSMA6, RPA1, CAND1, BMI1, CPNE1, ACTN4, IL6ST, SOCS5, UBAP2L, PRPF8, NME4, SLC25A2, HIPK2, MKI67, CNBP, CNEP1R1, GIMAP4, MTUS2, XPO6, SAE1, IFI44, JPT1, IGSF3

Column: oncotarget-07-18798-s003.docx-0-Unnamed_17
Caption: 867 miRNAs validated target genes, 430 genes from up- and 437 from down-regulated miRNAs (**Supplemental Table 3**)
Genes (63): WASL, TNRC6A, NDFIP2, ZNF254, TCP1, RABL6, PRR14L, ATXN2L, GALNT1, SPIRE1, SLC39A14, PHACTR2, XIAP, SPATA13, MLF1, CPSF7, ZNF100, MIDEAS, TOB2, SUB1, HNRNPUL1, APPL1, ZKSCAN7, UHMK1, NDUFC2, C1orf21, HIC2, RAP2B, ZNF17, ZNFX1, FOXC1, TCF4, MSC, HIPK1, MRPS2, OGA, DYRK2, KANK1, TLN2, IQSEC1, LHFPL2, CFH, TCF20, TJP1, ESYT1, CEP164, CYP3A5, VCL, PDP2, CLK1, LAMP1, MCCC2, CWC15, LPCAT4, LSR, PTK2, TENT5C, PPP1R2, USP22, STARD7, HBEGF, RTN3, C1orf198

Column: oncotarget-07-18798-s002.docx-0-miRecords
Caption: genes up- and 30 genes down-regulated by this set of 42 differentially expressed miRNA (**Supplemental Table 2**)
Genes (77): RAB3IP, PTGIS, RBSN, SNTB2, COX19, NLGN2, GREB1, KPNA1, TP53RK, EDA, H6PD, CA5B, XRN1, CDHR1, FUT9, DHDDS, HDLBP, SLCO2A1, BMF, DCX, PCGF3, MKNK2, SPOCK2, HIF1AN, SGCD, SSH2, GPR107, NEK6, ENTPD1, CELF2, RNF8, KIF1B, IYD, HIF3A, AKAP6, CREB3L2, NANOS1, TFCP2L1, AMOTL1, RECQL5, SCN3B, RNMT, RBFOX2, ADAR, N4BP1, TRIOBP, RALGAPB, PCGF5, MTMR3, JRK, FREM2, ADCY1, LONRF2, ST8SIA3, LRRC15, C1orf21, SCN2B, GIT2, ZBTB40, MRAS, FIGNL2, NSL1, KLF12, NSD2, SH3TC2, PRP4K, BRPF3, GK5, SRGAP2, VAPA, HEMK1, SUSD6, ZNF621, PCBP4, TRAM2, NFAT5, RIMS3

Column: oncotarget-07-18798-s002.docx-0-miRecords_1
Caption: genes up- and 30 genes down-regulated by this set of 42 differentially expressed miRNA (**Supplemental Table 2**)
Genes (29): KSR2, PGAP1, KCNMA1, NT5DC3, PHC3, RALGPS1, IGF1R, AGPAT3, SEC62, HELZ, MOB1B, SHANK2, RAB22A, OTUD4, ADAMTS5, UVRAG, SMAD5, FZD4, PRKCA, FOXN3, KDM7A, DCP2, ARK2N, PSD3, RNF125, ENAH, ARHGAP29, PURB, ZNF264
